Paper: PMC12517865
Source: Rummagene, which extracts columns of genes from supplementary tables. Genes are given as human symbols even where the study used another organism, and not in the table's order.

Column: medi-104-e45069.nxml-Table_2-Exposure; medi-104-e45069-s001.xlsx-Sheet2-Supplement_2_Summary_of_SNPs_in_the_included_studies
Genes (9): MRM3, HTRA2, GATD3, MCEE, MICU3, ISCU, NDUFS4, LONP1, GRPEL1

Column: medi-104-e45069-s001.xlsx-Sheet1-Unnamed_1; medi-104-e45069-s001.xlsx-Sheet3-Supplement_3_Summary_of_P-values_in_mendelian_randomization_analysis_of_mitochondrial_proteins_and_sepsis_and_its_subtypes
Genes (58): MRPL33, MTRF1L, HMGCS2, SARS2, CHCHD10, NFU1, MLYCD, PUS1, LONP1, COX7A1, GRPEL1, HTRA2, MCEE, LRPPRC, CA5A, HINT2, NDUFB11, MICU3, NUDT9, PC, MSRA, NDUFS4, CCDC90B, AIFM1, MRPL52, NAGS, ETHE1, SDHAF2, DLD, MRM3, GATD3, NDUFB8, PDK2, STAR, MRPL34, ISCU, COX5B, MTPAP, DIABLO, PDK1, MRPL14, MRRF, SLC9B2, AIFM2, NUDT8, COX4I2, NDUFV2, DNAJC19, MRPL32, HOGA1, MTFR1, C1QBP, SMDT1, COX8A, SCO1, SLC25A18, TMEM70, SIRT5
